Paper: PMC11758664
Gene lists read by software from the paper's tables and supplementary files (Rummagene). Names were converted to human gene symbols, whatever the organism studied; row order is not kept.

Column: animals-15-00269.nxml-Table_3-Gene_Name
Genes (12): CXCL8, GUSB, IL1A, IL1B, NLRP3, S100A8, SDHA, TGFB2, TLR2, TLR4, TNF, YWHAZ

Column: animals-15-00269.nxml-Table_4-Gene
Genes (7): CXCL8, IL1B, S100A8, TGFB2, TLR2, TLR4, TNF
